Paper: PMC12870105
Gene lists read by software from the paper's tables and supplementary files (Rummagene). Names were converted to human gene symbols, whatever the organism studied; row order is not kept.

Column: 12935_2025_4166_MOESM2_ESM.docx-0-primer
Genes (17): DOT1L, CCL2, RND3, OSCAR, CCL3, VEGFA, CCN1, MMP9, IL3, CCL4, IL6, FOS, DKK1, CTSK, APOE, TNFSF11, TNFRSF6B
